Source: Rummagene, which extracts columns of genes from supplementary tables. Genes are given as human symbols even where the study used another organism, and not in the table's order.

Genes (1321): AACS, AADAT, AASS, ABCA8, ABCA9, ABCC2, ABCC4, ABCG2, ABHD14B, ABHD15, ABLIM3, ACAA2, ACADL, ACADS, ACADVL, ACBD6, ACLY, ACSL4, ACSL5, ACSM3, ACTL6A, ACTR3C, ACVR1C, ACYP1, ADAMTSL3, ADAR, ADGRA3, ADGRG2, ADGRG6, ADGRG7, ADIRF, ADK, ADNP, ADRA1A, ADSL, AFP, AGAP1, AGL, AGO2, AGPAT1, AGTR1, AIDA, AIG1, AK3, AKR1B10, AKR1C3, AKR7A3, ALB, ALDH1B1, ALDH1L1, ALDH2, ALDH4A1, ALG6, ALPK3, ALPL, ALYREF, AMN1, AMOTL2, ANGPTL4, ANGPTL6, ANKRD27, ANKRD37, ANLN, ANO10, ANP32E, ANXA2, APOA4, APOA5, APOBEC3B, APOF, APOL1, APOL6, AQP3, ARFGEF3, ARHGAP10, ARHGAP42, ARHGEF26, ARHGEF3, ARID3A, ARID4A, ARLN, ARMC6, ARPC1A, ARPC1B, ARPC3, ARRDC4, ARSL, ART4, ASAP2, ASF1B, ASGR2, ASPA, ASPDH, ASPG, ASPM, ASRGL1, ASS1, ATAD2, ATF3, ATF5, ATP11C, ATP6AP1, AURKA, AURKB, AVPI1, AVPR1A, B3GAT1, B3GNT5, BANF1, BARD1, BBOX1, BCAP31, BCAT1, BCHE, BCKDHB, BCLAF3, BCO2, BDH2, BEX2, BICC1, BIRC5, BLM, BLNK, BOK, BOLA3, BORA, BPGM, BRD3OS, BRI3BP, BRIP1, BST2, BTBD3, BUB1B, C12orf57, C12orf75, C17orf75, C1R, C1RL, C1S, C1orf198, C1orf216, C2orf76, C4orf46, C5orf34, C6orf62, C9, C9orf40, C9orf72, CA12, CA2, CABLES2, CABYR, CACYBP, CAPG, CAPN3, CAPNS1, CAVIN2, CBLL1, CBR4, CBX1, CBX4, CCDC137, CCDC198, CCDC28A, CCDC34, CCDC71L, CCDC77, CCDC86, CCL20, CCNA2, CCNB1, CCND1, CCNE2, CCT6A, CD109, CD14, CD1D, CD200, CD24, CD34, CD81, CDC123, CDC20, CDC23, CDC25B, CDC37L1, CDC45, CDC6, CDC7, CDCA2, CDCA3, CDCA4, CDCA5, CDCA7L, CDCA8, CDH1, CDH13, CDK1, CDK4, CDK7, CDKN2A, CDKN2C, CDKN3, CDT1, CEBPD, CEL, CENPE, CENPF, CENPH, CENPK, CENPL, CENPM, CENPQ, CENPU, CENPW, CEP55, CEP72, CES5A, CETN2, CFH, CFHR3, CH25H, CHEK1, CHEK2, CHI3L1, CHRD, CHTF18, CIPC, CISH, CITED2, CKAP2L, CKAP5, CKLF, CKS1B, CKS2, CLDN1, CLDN2, CLGN, CLRN3, CLTRN, CLU, CMSS1, CNDP1, CNOT6, CNTN3, COA6, COBLL1, COCH, COG2, COL15A1, COL21A1, COL2A1, COL4A1, COL4A2, COLEC12, COMMD2, COMT, COP1, CORO2A, COXFA4L2, COXFA4L3, CP, CPD, CPE, CPEB3, CPED1, CPLX1, CPN1, CPSF3, CREB3L4, CREBL2, CREM, CRNKL1, CSNK2B, CSRP2, CTHRC1, CTNND2, CTSA, CTSO, CTXND1, CWC27, CXCL2, CYB5D2, CYFIP2, CYP1A1, CYP1A2, CYP26A1, CYP2A7, CYP2B6, CYP2C19, CYP39A1, CYP7B1, CYREN, CYSTM1, DARS2, DBF4, DBT, DCDC2, DCK, DDB2, DDIAS, DDOST, DDX39A, DEFB1, DEK, DENND5A, DEPDC1, DEPDC1B, DHODH, DIRAS3, DKK1, DLC1, DLG5, DLGAP5, DMAC1, DNAJB11, DNAJB6, DNAJC12, DNAJC22, DNAJC6, DNALI1, DNMT1, DNMT3B, DNMT3L, DONSON, DRC8, DROSHA, DSG1, DSN1, DTL, DTX1, DUSP1, DUSP12, DUSP16, DUSP9, DYNLL1, DYNLT2B, DYNLT5, DYRK2, E2F5, E2F7, E2F8, EBF1, ECHDC1, ECHDC3, ECM2, ECT2, EDEM1, EDIL3, EDNRB, EFCAB7, EFHD1, EFNA4, EID2B, EIF1AY, EIF2D, EIF3H, EIF5A2, ELFN1, ELOVL6, ELOVL7, ENAH, ENDOG, ENO3, ENOPH1, ENPP1, ENPP2, ENPP4, EOGT, EPAS1, EPB41L4B, EPDR1, EPPK1, EPRS1, EPS8L3, ERICH5, ERLIN1, ERMP1, ERRFI1, ETS2, EXO1, EXOC2, EXOC3L4, EXPH5, EZH2, FAAH2, FABP1, FAIM, FAM13A, FAM149A, FAM151A, FAM162B, FAM168A, FAM20B, FAM216A, FAM217B, FAM220A, FAM221A, FAM222A, FAM229B, FAM50A, FANCE, FANCG, FANCI, FAS, FAT4, FAXDC2, FBXO21, FBXO43, FBXO45, FCAMR, FCGRT, FDCSP, FEN1, FERMT2, FERRY3, FGD4, FGF13, FGL1, FIBP, FIGNL1, FIRRM, FITM1, FLVCR1, FNBP1L, FNDC4, FOXA3, FOXM1, FOXO1, FOXQ1, FREM2, FSAF1, FST, FTH1, FUNDC1, FXN, FXYD1, FYN, FZD6, G0S2, G2E3, G6PD, GABARAPL1, GADD45B, GAPDH, GAS2L3, GASK1A, GATD3, GBP1, GBP2, GCDH, GCGR, GCH1, GCKR, GCLC, GDA, GDAP1, GDPD1, GEMIN2, GET3, GFRA1, GGPS1, GINS1, GINS3, GJA1, GJC1, GK, GK3, GLA, GLMN, GLMP, GLOD4, GLRX, GLS2, GLT1D1, GLTPD2, GLUD1, GMCL1, GMFB, GMNN, GNA14, GNAL, GNAZ, GNE, GNPAT, GNPNAT1, GNS, GOLPH3L, GOLT1B, GORAB, GOT1, GPATCH1, GPC3, GPD1, GPD1L, GPR137C, GPR146, GPR160, GPR88, GPSM2, GPT, GPX7, GRAMD1C, GRB14, GREM2, GRN, GRPEL1, GSTA4, GSTZ1, GTF2IRD1, GTSE1, H1-2, H2AC17, H2AC6, H2AC8, H2AZ1, H2BC12, H2BC12L, H2BC21, H2BC9, H4C8, HAAO, HACE1, HAO2, HAPLN4, HAUS1, HAUS3, HELLS, HERC5, HES6, HEXB, HEY1, HEY2, HGFAC, HJURP, HLTF, HMGN1, HMGN2, HMGN4, HMGXB4, HMMR, HMX1, HOGA1, HOXA10, HOXC6, HRAS, HS3ST3B1, HS6ST2, HSD17B2, HSP90AB1, HSPA2, HSPB1, HYOU1, IARS1, ICAM3, ID2, IDO2, IFITM1, IGF1, IGF2BP3, IGFALS, IGFBP4, IGSF9, IKBIP, IL13RA1, IL17D, IL1RN, IL20RB, IL6ST, ILF2, INTS2, INTS7, IRAK1, IRX3, ISX, ITGA2, ITGAV, ITGB3BP, IVD, IYD, JCAD, JPT1, JUND, KANK4, KBTBD11, KCND3, KCNK5, KCNN2, KCTD6, KDM8, KDSR, KIAA1586, KIF11, KIF14, KIF15, KIF18A, KIF18B, KIF20A, KIF23, KIF2A, KIF2C, KIF3A, KIF4A, KLF6, KLHL15, KLHL2, KLHL23, KLHL7, KMO, KNL1, KNSTRN, KNTC1, KPNA2, KPNB1, KRT23, KRTCAP3, KYNU, LAGE3, LAMP3, LAMTOR1, LAPTM4B, LARP1B, LASP1, LBP, LBR, LCAT, LCN2, LDLR, LGSN, LHPP, LIG1, LIN28B, LMAN1, LMNB1, LPA, LPGAT1, LPL, LRG1, LRP11, LRRC1, LSM2, LTAP1, LYPD1, LYRM1, LYRM4, LYSET, LYSMD4, LYZ, MACIR, MAD1L1, MAD2L1, MAGED2, MAMDC4, MAN1A1, MAN1C1, MANF, MAP1LC3A, MAP2, MAP3K7CL, MAP4K4, MAP7D2, MARK4, MASTL, MATR3, MBNL2, MBOAT1, MCAM, MCC, MCM10, MCM2, MCM3, MCM4, MCM5, MCM6, MCM7, MCTP1, MDK, MEA1, MELK, MEP1A, METTL18, MFSD2A, MGMT, MGST1, MICB, MICU1, MICU3, MID1, MID1IP1, MIF, MIS18A, MITD1, MKI67, MLEC, MME, MMP1, MMP12, MMP9, MND1, MNS1, MOGAT2, MOSPD1, MPC1, MPHOSPH9, MPPED1, MRAP2, MROH2A, MRPL9, MRPS17, MRPS21, MSH2, MSRA, MSTO1, MT1E, MT1F, MT1G, MT1H, MT1HL1, MT1M, MT1X, MT2A, MTCP1, MTR, MTUS1, MTX1, MUC13, MYC, MYH4, MYL6B, MYO5C, MYOM2, N4BP2L1, NAA40, NAAA, NABP2, NAMPT, NANOS1, NAP1L5, NARS1, NAT2, NAXE, NCAPD2, NCAPG, NCAPG2, NCAPH, NCOR1, NDC80, NDFIP2, NDRG1, NDRG2, NDRG3, NDUFS6, NEB, NECTIN3, NEIL3, NEK2, NEK7, NELFB, NEMP1, NETO2, NEU1, NEU4, NFIL3, NHP2, NHSL3, NIPSNAP2, NME1, NMRK1, NPC1L1, NPIPB15, NPM1, NPR3, NPTN, NQO1, NR0B2, NR3C2, NRAS, NRBF2, NRCAM, NTN4, NUAK1, NUDT1, NUF2, NUP107, NUP155, NUP205, NUSAP1, NVL, NXT2, OCIAD2, OGDHL, OIP5, OLFML2A, OLFML2B, ORC6, OSBPL11, OSBPL3, OSR2, OXT, PABIR2, PAFAH1B3, PAIP2B, PALM2AKAP2, PALM3, PAPSS1, PAPSS2, PARP1, PARP12, PBK, PCDH17, PCDHB14, PCDHB16, PCDHGA4, PCLAF, PCNA, PCOLCE2, PDCD2L, PDE2A, PDE3B, PDGFA, PDGFRL, PDIA6, PDLIM5, PDZD11, PEA15, PEG10, PEG3, PEX11G, PGBD1, PGC, PGCKA1, PHF19, PHGDH, PHOSPHO2, PHYHD1, PIAS3, PIGC, PIGF, PIGM, PIGR, PIGU, PIK3C2B, PIK3R1, PIR, PKIB, PKN1, PKN3, PLA1A, PLA2G12A, PLAAT3, PLAG1, PLCB1, PLGLB2, PLIN1, PLIN4, PLOD3, PLPP2, PLPP3, PLVAP, PLXNC1, PNPLA3, PODXL, POGK, POLA1, POLD1, POLE2, POLQ, POLR2G, POLR3C, POPDC3, POU2AF3, PPARGC1A, PPIB, PPIF, PPIL1, PPL, PPM1E, PPP1CC, PPP1R1A, PPP1R3B, PPP1R9A, PPP4R1, PRAME, PRC1, PRCC, PRDX1, PRG2, PRG4, PRIM1, PRIM2, PRKAA2, PRKDC, PRMT3, PROZ, PRR11, PRR18, PRRG4, PRTFDC1, PRXL2B, PSAT1, PSMC4, PSMD10, PSMD14, PSMD2, PSME3, PSMG3, PSPH, PSRC1, PTGES3, PTGFRN, PTPDC1, PTPN3, PTPRD, PTS, PTTG1, PUS7, PXDC1, PYGL, QDPR, RAB11FIP4, RAB13, RAB17, RAB26, RAB33B, RAB3B, RACGAP1, RAD51AP1, RAD51C, RAD54B, RAD54L, RALY, RAMP3, RAPH1, RASD1, RBBP5, RBBP7, RBL2, RBM12B, RBMXL1, RBP1, RBP7, RCAN1, RCL1, RCN2, RECQL, RETREG1, RFC1, RFC3, RFC4, RFC5, RFWD3, RFX5, RFXANK, RGS5, RHNO1, RILP, RIPK4, RIT1, RMI1, RMI2, RNASEH2A, RND1, RNF125, RNF157, RNF20, RNF213, ROBO1, RPL22L1, RPL39L, RPN2, RPS21, RPS27L, RPS5, RPS6KC1, RRAGD, RRM1, RRM2, RRP15, RTL5, RTP4, RUSC1, S100P, S100PBP, SAC3D1, SACK1D, SAMTOR, SASS6, SCAMP3, SCGN, SDF2L1, SDS, SDSL, SEC14L4, SEC24B, SEC61G, SELENOM, SEMA3G, SERPINA3, SERPINA5, SERPINB8, SERPING1, SERPINI1, SESTD1, SF3A2, SF3B4, SFN, SFR1, SFRP5, SGCE, SGMS2, SGO2, SH3YL1, SHBG, SHC1, SHCBP1, SHFL, SIGIRR, SIK1, SIPA1L2, SKA1, SKA2, SKAP1, SLBP, SLC16A10, SLC16A14, SLC16A4, SLC17A1, SLC19A3, SLC1A1, SLC1A2, SLC1A4, SLC22A1, SLC22A15, SLC23A2, SLC25A18, SLC25A25, SLC25A39, SLC25A43, SLC25A47, SLC26A2, SLC29A1, SLC31A1, SLC38A6, SLC39A1, SLC39A14, SLC39A5, SLC41A2, SLC44A3, SLC44A5, SLC45A4, SLC4A4, SLC50A1, SLC7A11, SLC7A2, SLC9A6, SLC9B2, SLC9D1, SLCO1B3, SLCO2A1, SMC2, SMC3, SMC4, SMG5, SMOC1, SMURF2, SMYD3, SNAPIN, SNRPA, SNRPB, SNRPD1, SNRPD2, SOCS5, SOCS6, SOCS7, SOD2, SORL1, SORT1, SOWAHC, SOX12, SOX9, SPA17, SPAG4, SPAG5, SPARCL1, SPAST, SPATA18, SPATC1L, SPATS2, SPC25, SPDL1, SPIN4, SPINK1, SPINK5, SPMIP4, SPNS1, SPOCK1, SPP1, SPRYD4, SPSB2, SPSB3, SPTBN2, SQLE, SRD5A1, SRD5A2, SRM, SRP9, SRSF8, SRXN1, SSR2, SSUH2, ST3GAL6, STAM, STARD5, STC1, STC2, STEAP2, STEAP3, STIL, STIP1, STMN1, STOM, STT3A, SUCO, SULT1A1, SULT1A2, SULT1B1, SULT1C2, SULT1E1, SUSD4, SWAP70, SYTL5, TACC3, TAF1A, TAF5, TAGLN2, TALDO1, TARBP1, TBC1D31, TBCE, TBX15, TCEAL9, TCF19, TCFL5, TDO2, TDRKH, TEK, TENM1, TENT5A, TET1, TGDS, TGFBR3, THEM4, THOC2, THRSP, THSD7A, THY1, TIGD1, TIGD2, TIGD7, TIPARP, TIPIN, TJP2, TK1, TKFC, TKT, TLCD1, TLR3, TLR5, TM6SF2, TMEM100, TMEM101, TMEM106C, TMEM192, TMEM237, TMEM256, TMEM258, TMEM38B, TMEM45B, TMEM47, TMEM86B, TMEM9, TMEM97, TMEM98, TMPRSS2, TNFSF14, TNFSF4, TNS2, TOMM20, TOMM40L, TOP2A, TOP6BL, TOPBP1, TOX3, TP53I3, TPD52L1, TPK1, TPPP2, TPR, TPRG1, TPRKB, TPX2, TRAM1L1, TREH, TRIB1, TRIM16, TRIM22, TRIM45, TRIM59, TRIM6, TRIM71, TRIP13, TRMT11, TRMT6, TROAP, TRPM8, TRRAP, TSEN15, TSKU, TSLP, TSNAX, TSPAN8, TTC13, TTC36, TTK, TTPA, TTPAL, TUBA1B, TUBA1C, TUBA4A, TUBB, TUBB2A, TUBB3, TUBB4B, TUBE1, TUBG1, TUBG2, TUFT1, TUSC1, TUT7, TYMS, UBAP2L, UBE2C, UBE2M, UBE2Q2, UBE2S, UBE2T, UBXN8, UFC1, UFD1, UGP2, UGT3A1, UHRF1, UPK3A, UROC1, USP1, USP43, UXS1, VAT1, VBP1, VIL1, VNN2, VPS54, VPS72, VRK1, VSIG10, WASF1, WDR76, WDSUB1, WFS1, WNT11, WSB2, XK, XPNPEP2, XPO5, XPOT, YEATS4, YPEL2, YWHAQ, YY1AP1, ZBED8, ZBTB21, ZBTB34, ZBTB41, ZC2HC1C, ZC3H13, ZCCHC24, ZFAND5, ZFYVE26, ZG16, ZGPAT, ZHX1-C8orf76, ZIC2, ZKSCAN3, ZMYM1, ZNF165, ZNF184, ZNF217, ZNF251, ZNF260, ZNF280C, ZNF30, ZNF300, ZNF318, ZNF320, ZNF385B, ZNF404, ZNF432, ZNF468, ZNF512, ZNF57, ZNF581, ZNF600, ZNF782, ZNF792, ZNF813, ZNF83, ZNF883, ZSCAN16, ZSWIM5, ZWILCH, ZWINT
Column: 12672_2026_4408_MOESM1_ESM.xlsx-Table_S4-Table_S4_Complete_list_of_1_410_hub_genes_from_WGCNA-DEG_intersection

Genes (45): ADK, AKR1C3, ALB, AURKA, BCHE, CA2, CCNA2, CDK1, CDK4, CDK7, CHEK1, CYP1A1, CYP1A2, CYP2C19, DCK, DHODH, HEXB, HRAS, HSP90AB1, IGF1, IVD, KIF11, LCN2, LYZ, MIF, MME, MMP1, MMP12, MMP9, NQO1, NR3C2, PAPSS1, PARP1, PIK3R1, PPP1CC, PYGL, SDS, SHBG, SOD2, SULT1A1, SULT1E1, TEK, TK1, TTPA, TYMS
Column: 12672_2026_4408_MOESM1_ESM.xlsx-Table_S5-Table_S5_Detailed_information_on_45_DHA-HCC_common_targets_with_expression_data

Genes (10): AKR1C3, AURKA, CCNA2, CDK1, CYP1A2, CYP2C19, HSP90AB1, IGF1, SHBG, SULT1E1
Column: 12672_2026_4408_MOESM1_ESM.xlsx-Table_S7-Table_S7_SHAP_values_and_feature_importance_scores_for_all_core_genes; 12672_2026_4408_MOESM1_ESM.xlsx-Table_S7-Unnamed_3

Genes (742): AACS, ABCA1, ABCB11, ABCB4, ABCC1, ABCC3, ABCD1, ABHD3, ABHD4, ABHD5, ACAA1, ACAA2, ACACA, ACACB, ACAD10, ACAD11, ACADL, ACADM, ACADS, ACADVL, ACAT1, ACAT2, ACBD4, ACBD5, ACBD6, ACBD7, ACER1, ACER2, ACER3, ACHE, ACLY, ACOT1, ACOT11, ACOT12, ACOT13, ACOT2, ACOT4, ACOT6, ACOT7, ACOT8, ACOT9, ACOX1, ACOX2, ACOX3, ACOXL, ACP6, ACSBG1, ACSBG2, ACSF2, ACSF3, ACSL1, ACSL3, ACSL4, ACSL5, ACSL6, ACSM3, ACSM6, ACSS3, AGK, AGMO, AGPAT1, AGPAT2, AGPAT3, AGPAT4, AGPAT5, AGPS, AGT, AHR, AKR1B1, AKR1B15, AKR1C1, AKR1C2, AKR1C3, AKR1C4, AKR1D1, ALAS1, ALB, ALDH3A2, ALDH3B1, ALDH3B2, ALOX12, ALOX12B, ALOX15, ALOX15B, ALOX5, ALOX5AP, ALOXE3, ALPI, AMACR, ANGPTL4, ANKRD1, APOA1, APOA2, APOA5, ARF1, ARF3, ARNT, ARNT2, ARSA, ARSB, ARSD, ARSF, ARSG, ARSH, ARSI, ARSJ, ARSK, ARSL, ARV1, ASAH1, ASAH2, AWAT1, AWAT2, B3GALNT1, B4GALNT1, BAAT, BCHE, BDH1, BDH2, BMAL1, BMX, CARM1, CAV1, CBR1, CBR4, CCNC, CD36, CDIPT, CDK19, CDK8, CDS1, CDS2, CEPT1, CERK, CERS1, CERS2, CERS3, CERS4, CERS5, CERS6, CERT1, CGA, CH25H, CHAT, CHD9, CHKA, CHKB, CHPT1, CIDEA, CIDEC, CLOCK, CPNE1, CPNE3, CPNE6, CPNE7, CPT1A, CPT1B, CPT2, CPTP, CRAT, CREBBP, CRLS1, CROT, CSNK1G2, CSNK2A1, CSNK2A2, CSNK2B, CTSA, CUBN, CYP11A1, CYP11B1, CYP11B2, CYP17A1, CYP19A1, CYP1A1, CYP1A2, CYP1B1, CYP21A2, CYP24A1, CYP27A1, CYP27B1, CYP2C19, CYP2C8, CYP2C9, CYP2D6, CYP2E1, CYP2J2, CYP2R1, CYP2U1, CYP39A1, CYP3A4, CYP46A1, CYP4A11, CYP4A22, CYP4B1, CYP4F11, CYP4F2, CYP4F22, CYP4F3, CYP4F8, CYP51A1, CYP7A1, CYP7B1, CYP8B1, DBI, DDHD1, DDHD2, DECR1, DECR2, DEGS1, DEGS2, DGAT1, DGAT2, DGAT2L6, DHCR24, DHCR7, DHRS7B, DPEP1, DPEP2, DPEP3, EBP, ECHS1, ECI1, ECI2, EHHADH, ELOVL1, ELOVL2, ELOVL3, ELOVL4, ELOVL5, ELOVL6, ELOVL7, ENPP6, ENPP7, EP300, EPHX2, ESRRA, ESYT1, ESYT2, ESYT3, ETNK1, ETNK2, ETNPPL, FA2H, FAAH, FAAH2, FABP1, FABP12, FABP2, FABP3, FABP4, FABP5, FABP6, FABP7, FABP9, FADS1, FADS2, FAM120B, FAR1, FAR2, FASN, FDFT1, FDPS, FDX1, FDX2, FDXR, FHL2, FIG4, FITM1, FITM2, G0S2, GALC, GBA1, GBA2, GC, GDE1, GDPD1, GDPD3, GDPD5, GGPS1, GGT1, GGT5, GK, GK2, GK3, GLA, GLB1, GLB1L, GLIPR1, GLTP, GM2A, GNPAT, GPAM, GPAT2, GPAT3, GPAT4, GPCPD1, GPD1, GPD1L, GPD2, GPS2, GPX1, GPX2, GPX4, GRHL1, GSTM4, HACD1, HACD2, HACD3, HACD4, HACL1, HADH, HADHA, HADHB, HAO2, HDAC3, HELZ2, HEXA, HEXB, HILPDA, HMGCL, HMGCLL1, HMGCR, HMGCS1, HMGCS2, HPGD, HPGDS, HSD11B1, HSD11B2, HSD17B1, HSD17B11, HSD17B12, HSD17B13, HSD17B14, HSD17B2, HSD17B3, HSD17B4, HSD17B7, HSD17B8, HSD3B1, HSD3B2, HSD3B7, HTD2, IDI1, IDI2, INPP4A, INPP4B, INPP5D, INPP5E, INPP5F, INPP5J, INPP5K, INPPL1, INSIG1, INSIG2, KDSR, KPNB1, LBR, LCLAT1, LDLRAP1, LGMN, LHB, LIPE, LIPH, LIPI, LPCAT1, LPCAT2, LPCAT3, LPCAT4, LPGAT1, LPIN1, LPIN2, LPIN3, LRP2, LSS, LTA4H, LTC4S, MAPKAPK2, MBOAT1, MBOAT2, MBOAT7, MBTPS1, MBTPS2, MCAT, MCEE, ME1, MECR, MED1, MED10, MED11, MED12, MED13, MED13L, MED14, MED15, MED16, MED17, MED18, MED19, MED20, MED21, MED22, MED23, MED24, MED25, MED26, MED27, MED28, MED29, MED30, MED31, MED4, MED6, MED7, MED8, MED9, MFSD2A, MGLL, MID1IP1, MIGA1, MIGA2, MLYCD, MMAA, MMUT, MOGAT1, MOGAT2, MOGAT3, MORC2, MSMO1, MTF1, MTM1, MTMR1, MTMR10, MTMR12, MTMR14, MTMR2, MTMR3, MTMR4, MTMR6, MTMR7, MTMR8, MTMR9, MVD, MVK, NCOA1, NCOA2, NCOA3, NCOA6, NCOR1, NCOR2, NDUFAB1, NEU1, NEU2, NEU3, NEU4, NFYA, NFYB, NFYC, NPAS2, NR1D1, NR1H2, NR1H3, NR1H4, NRF1, NSDHL, NUDT19, NUDT7, OCRL, OLAH, ORMDL1, ORMDL2, ORMDL3, OSBP, OSBPL10, OSBPL1A, OSBPL2, OSBPL3, OSBPL5, OSBPL6, OSBPL7, OSBPL8, OSBPL9, OXCT1, OXCT2, PCCA, PCCB, PCTP, PCYT1A, PCYT1B, PCYT2, PECR, PEMT, PEX11A, PGS1, PHOSPHO1, PHYH, PI4K2A, PI4K2B, PI4KA, PI4KB, PIAS4, PIK3C2A, PIK3C2B, PIK3C2G, PIK3C3, PIK3CA, PIK3CB, PIK3CD, PIK3CG, PIK3R1, PIK3R2, PIK3R3, PIK3R4, PIK3R5, PIK3R6, PIKFYVE, PIP4K2A, PIP4K2B, PIP4K2C, PIP4P1, PIP5K1A, PIP5K1B, PIP5K1C, PISD, PITPNB, PITPNM1, PITPNM2, PITPNM3, PLA1A, PLA2G10, PLA2G12A, PLA2G15, PLA2G1B, PLA2G2A, PLA2G2D, PLA2G2E, PLA2G2F, PLA2G3, PLA2G4A, PLA2G4B, PLA2G4C, PLA2G4D, PLA2G4E, PLA2G4F, PLA2G5, PLA2G6, PLA2R1, PLAAT1, PLAAT2, PLAAT3, PLAAT4, PLAAT5, PLB1, PLBD1, PLD1, PLD2, PLD3, PLD4, PLD6, PLEKHA1, PLEKHA2, PLEKHA3, PLEKHA4, PLEKHA5, PLEKHA6, PLEKHA8, PLIN1, PLIN2, PLIN3, PLPP1, PLPP2, PLPP3, PLPP6, PMVK, PNPLA2, PNPLA3, PNPLA4, PNPLA5, PNPLA6, PNPLA7, PNPLA8, POMC, PON1, PON2, PON3, PPARA, PPARD, PPARG, PPARGC1A, PPARGC1B, PPM1L, PPP1CA, PPP1CB, PPP1CC, PPT1, PPT2, PRKAA2, PRKAB2, PRKACA, PRKACB, PRKACG, PRKAG2, PRKD1, PRKD2, PRKD3, PRXL2B, PSAP, PTDSS1, PTDSS2, PTEN, PTGDS, PTGES, PTGES2, PTGES3, PTGIS, PTGR1, PTGR2, PTGS1, PTGS2, PTPMT1, PTPN13, RAB14, RAB4A, RAB5A, RAN, RGL1, RORA, RUFY1, RXRA, RXRB, SACM1L, SAMD8, SAR1B, SBF1, SBF2, SC5D, SCAP, SCD, SCD5, SCP2, SEC23A, SEC24A, SEC24B, SEC24C, SEC24D, SELENOI, SERPINA6, SGMS1, SGMS2, SGPL1, SGPP1, SGPP2, SIN3A, SIN3B, SLC10A1, SLC10A2, SLC22A5, SLC25A1, SLC25A17, SLC25A20, SLC27A1, SLC27A2, SLC27A3, SLC27A5, SLC44A1, SLC44A2, SLC44A3, SLC44A4, SLC44A5, SLC51A, SLC51B, SLCO1A2, SLCO1B1, SLCO1B3, SMARCD3, SMPD1, SMPD2, SMPD3, SMPD4, SP1, SPHK1, SPHK2, SPNS2, SPTLC1, SPTLC2, SPTLC3, SPTSSA, SPTSSB, SQLE, SRD5A1, SRD5A2, SRD5A3, SREBF1, SREBF2, STAR, STARD10, STARD3, STARD3NL, STARD4, STARD5, STARD6, STARD7, STS, SULT2A1, SUMF1, SUMF2, SUMO2, SYNJ1, SYNJ2, TAFAZZIN, TBL1X, TBL1XR1, TBXAS1, TECR, TECRL, TGS1, THEM4, THEM5, THRAP3, THRSP, TIAM2, TIPE1, TIPE2, TIPE3, TM7SF2, TMEM86B, TNFAIP8, TNFRSF21, TPTE, TPTE2, TRIB3, TSPO, TSPOAP1, TXNRD1, UBE2I, UGCG, UGT1A9, UGT8, VAC14, VAPA, VAPB, VDR
Column: 12672_2026_4408_MOESM1_ESM.xlsx-Table_S8-Table_S8_Complete_list_of_742_LMRGs

Paper: PMC12872948 (part 2 of 2)
